Paper: PMC9045983
Gene lists read by software from the paper's tables and supplementary files (Rummagene). Names were converted to human gene symbols, whatever the organism studied; row order is not kept.

Column: 4012920.f1.docx-0-Gene
Caption: Table S1: primer sequences. Table S2: transcription binding site of FOSB and miR-22 promoter  Click here for additional data file
Genes (5): BATF3, CD274, FOSB, GAPDH, SETDB1
